Paper: PMC6086383
Gene lists read by software from the paper's tables and supplementary files (Rummagene). Names were converted to human gene symbols, whatever the organism studied; row order is not kept.

Column: v1.xml-Table_4-Gene
Genes (12): ACR DAB2IP FAM171A2 FHDC1 HOXB4 KDM6B PRIMA1 PRR12 PRR16 WIPF2 ZC3H4 ZFHX4
